Paper: PMC5844691 (part 2 of 2)
Source: Rummagene, which extracts columns of genes from supplementary tables. Genes are given as human symbols even where the study used another organism, and not in the table's order.

Column: elife-30496-supp1.xls-All_GeneLists-Unnamed_12
Genes (51): ARHGEF3, C1GALT1C1, CASP2, CBR4, CD4, CD40LG, CISD1, CLNS1A, CMKLR1, COMMD3, CTLA4, CTSB, CX3CR1, DIPK1A, DPYD, DYNLL1, G3BP1, GIMAP5, GIMAP6, GIMAP7, GIMAP8, GNPDA1, HSPA1A, IFNG, IL16, IL27RA, IL7R, ITM2C, KHDC4, METTL13, MGST2, MKKS, MRPS31, OAS2, PLAC8, PRAG1, PRDM1, PSMA5, RAB10, RBM14, SLAMF1, SNX27, ST8SIA4, STAT1, TEX2, TMEM126B, TMEM14C, TNFAIP8, USO1, ZMYM6, ZNF319

Column: elife-30496-supp1.xls-All_GeneLists-Unnamed_14
Genes (105): AKIRIN1, ANAPC1, ANKRD37, ARID5A, ARL4C, ATXN1L, BCL3, BCL7B, BHLHE40, BRMS1L, BRWD1, CASZ1, CBX4, CCNH, CD7, CD8A, CD8B, CDKN1A, CEBPZ, CHRAC1, CSNK1D, CSRNP1, CWC25, DBN1, DDX24, DNAJB1, DUSP10, DYNLL2, EEIG1, EIF4H, FAM177A1, GABARAPL1, GADD45A, GADD45B, GPATCH3, GPR132, GZF1, GZMK, IDS, IFRD1, IL21R, IRF2BP2, JMJD6, KDM2A, KLRC2, KLRC3, KLRD1, LAG3, LDHA, MAFF, MED26, MGAT4A, MIDN, MNT, MOAP1, NOCT, NR1D2, NSMF, NXF1, PDE4B, PECAM1, PGRMC2, PLCG2, PLEKHA2, POFUT2, POLR2D, PPRC1, PRC1, PTS, RABGGTB, RBM38, RBM39, RNF138, SELENOK, SIK1, SKP1, SLA2, SLC1A4, SLC5A6, SLC7A5, SMAD7, SON, SPATA2L, SRGN, SRSF2, STK17B, STX11, SUPT5H, SURF4, SYAP1, TENT4B, TERF1, TIMM23, TP53INP2, TSEN54, TSPYL2, TUBA4A, UBAP1, VCAM1, VPS37B, YBX3, YPEL5, ZC3H12A, ZDHHC7, ZNF331

Column: elife-30496-supp1.xls-All_GeneLists-Unnamed_16
Genes (392): ABCA1, ABLIM1, ACACB, ACSM3, ACSS2, ACTN1, ACVR1B, ADGRL1, AEBP1, AGAP4, AGAP6, AIF1, AK5, ALDH5A1, AMY2A, ANKRD55, APBA2, APEX1, ARHGAP32, ARHGEF1, ARMCX2, ARRDC5, ATM, ATP1A1, AXIN2, B4GALT4, BACH2, BBS2, BBX, BCAS4, BCL11B, BCL2, BEX3, BEX4, BNIP3, BOD1, BZW2, C2CD2, CACHD1, CACNA1I, CAPN7, CCDC106, CCDC125, CCR7, CD248, CD55, CD7, CDH23, CDK5R1, CELA1, CELF2, CENATAC, CENPV, CEP63, CEP95, CERS6, CHCHD10, CHD7, CHMP7, CITED4, CLEC11A, CMKLR2, CNN3, COX19, CR2, CRLF3, CRTC3, CTSF, CUL9, CYLD, CYP2J2, DACT1, DAGLB, DBNDD1, DCBLD2, DENND11, DENND5A, DGKA, DGKD, DHRS3, DHX32, DIP2B, DNAJC30, DPH5, DSC1, DYRK2, EDAR, EFHB, EFHD1, EFNA1, EIF2A, EIF3H, EIF3L, ELP2, ENO3, EPHA1, EPHX2, ETFRF1, FAM117B, FAM156B, FAM89A, FBL, FBP1, FBXO11, FLNB, FMNL3, FOXK1, FOXO1, FOXP1, FYTTD1, GAL3ST4, GARRE1, GGT7, GIMAP2, GIMAP8, GNA11, GNG7, GNL3, GPC2, GPR160, GRAP, GTPBP3, H1-0, HIC2, HIP1R, HIPK2, HIVEP1, HK2, HMGA1, HNRNPA0, HNRNPA2B1, HNRNPDL, HNRNPH3, HOOK1, HSF2, IFNGR2, IFT38, IL4R, IL6ST, ILF3, IMPDH2, INPP5A, INTS3, IPCEF1, IRAG2, ITGA6, JAM3, KANSL1, KAT2A, KBTBD11, KLHL2, KLHL24, KLHL29, KLHL3, KRT73, LAMC3, LAPTM4B, LBH, LCOR, LEF1, LEMD3, LEP, LEPROTL1, LETMD1, LGTN, LMTK3, LRCH4, LRIG2, LRRN3, LTA4H, LTBP3, LUC7L3, MAL, MAN1C1, MBTPS1, MKLN1, MLLT6, MMP28, MMS19, MPP1, MRPL45, MTMR10, MTR, MTX3, MYL5, MYOM1, NAA16, NACA2, NAT9, NBPF3, NDFIP1, NELL2, NET1, NFIX, NFKB1, NFKBIZ, NFX1, NIFK, NME4, NOG, NOL11, NOSIP, NPAT, NR3C2, NRIP1, NTRK1, NUAK2, NUCB2, NUP160, OAF, OCRL, OGA, P2RY11, PABPC1, PADI4, PAN2, PBX2, PBX3, PCDHB9, PCED1A, PCED1B, PCF11, PCSK5, PDE3B, PDE7A, PDE9A, PDK1, PDS5A, PECAM1, PHKA2, PIK3CD, PIK3IP1, PLA2G4B, PLAC8, PLAG1, PLEKHA1, PLEKHB1, PLPP6, PNN, PPFIBP2, PPP1R3E, PPP6R2, PRAG1, PRKCA, PRPF3, PTK2, PURA, RAB3GAP1, RAB43, RAPGEF6, RASGRP2, RBM12, RBM14, RBM26, RBM33, RBMS1, RECK, RETREG1, REV1, RFLNB, RGS10, RHBDL2, RNF144A, RNF157, RNF216, ROBO3, RPF2, RPL22, RPL4, RPL9, RPS23, RPS6KB1, RSL1D1, RYK, SATB1, SCML1, SCNN1D, SDK2, SECISBP2, SELL, SEPTIN1, SEPTIN6, SERPINE2, SERTAD2, SETD6, SFMBT2, SKIC3, SLC11A2, SLC22A17, SLC22A23, SLC25A37, SLC40A1, SLC7A6, SLC8B1, SMN1, SNN, SNPH, SNRNP70, SOX8, SPEN, SPINT2, SPOP, SREBF1, SSBP2, ST13, STAP1, STAT4, STK26, STRADB, STX16, SVIL, SYNJ2BP, TAF4B, TARBP1, TARDBP, TCEA3, TCEAL2, TCF7, TECPR1, TENT4B, TENT5A, TESPA1, TGFB3, TGFBR2, THOC1, THOC2, TLE2, TMEM106B, TMEM131L, TMEM18, TMEM41B, TMEM45B, TMEM70, TMIGD2, TNPO1, TNRC6A, TOP1MT, TRAP1, TRIM28, TRIM44, TSC1, TSEN2, TSHZ2, TSPAN3, TTC14, TTC3, TUT4, TXK, TYW3, UBE2E2, UPF2, UXT, VAMP2, VIPR1, VNN2, WDR19, WDR59, WDR74, XPO6, ZBED5, ZBTB40, ZC3H12B, ZCCHC14, ZCWPW1, ZMYM4, ZMYND8, ZNF148, ZNF182, ZNF274, ZNF275, ZNF30, ZNF302, ZNF395, ZNF439, ZNF467, ZNF500, ZNF548, ZNF550, ZNF559, ZNF573, ZNF577, ZNF629, ZNF669, ZNF700, ZNF773, ZNF786, ZNF789, ZNF91, ZRANB2, ZSCAN18, ZSWIM1, ZYG11B

Column: elife-30496-supp1.xls-All_GeneLists-Unnamed_18
Genes (626): ABCA2, ABHD17C, ACOT7, ACOT9, ACTA2, ACTN4, ADAM15, ADAM19, ADAP1, ADCY3, ADGRG1, ADRB2, ADRM1, AHNAK, AIM2, ALCAM, ALOX5AP, ALYREF, AMY1A, AMY1B, ANKRD39, ANTXR2, ANXA1, ANXA2, ANXA5, APOBEC3D, APOBEC3F, APOBEC3G, APOBEC3H, ARAP2, ARAP3, ARHGDIA, ARL6IP1, ARPC1B, ARPC2, ARPC4, ARPC5L, ASPM, ATG2A, ATP1B3, ATP2B4, ATP5F1B, ATP6V0B, ATP6V0D1, ATP6V1D, ATP6V1E1, ATXN1, AURKA, AUTS2, B4GALT3, B4GALT5, BARD1, BATF, BCAP31, BHLHE40, BLVRA, BOLA2, BRMS1, BTG3, BUD31, CACNB3, CALHM2, CAPN1, CAPN2, CAPNS1, CAPZA1, CARD16, CARHSP1, CASK, CASP1, CASP4, CASP8, CAST, CASZ1, CCDC50, CCL5, CCNA2, CCNB2, CCNQ, CCR10, CCR2, CCR4, CCR6, CD151, CD2, CD226, CD300A, CD52, CD58, CD70, CD74, CD79B, CD81, CD82, CD84, CD99, CDC20, CDC45, CDCA4, CDCA5, CDCA7, CDK2AP2, CDKN1A, CDKN2C, CDKN3, CDT1, CENPM, CEP78, CFL1, CHMP2A, CHN1, CHN2, CHST12, CHST7, CIAO2A, CIAO2B, CKLF, CKS2, CLDND1, CLIC1, CLIC3, CLTB, CMTM3, CNTNAP1, COMMD4, COMT, COMTD1, COPE, CORO1B, COTL1, COX5A, CREB3L2, CRELD2, CRIP1, CSRP1, CST7, CTLA4, CTNNA1, CTSA, CTSC, CTSH, CX3CR1, CXCR3, CXCR6, CYB561, CYB561D2, CYB5B, CYB5R3, CYBA, DBI, DCTN2, DDX19B, DEF8, DENND10, DGCR6, DGCR6L, DNAJB11, DNAJC9, DOK2, DPH3, DSTN, DUSP1, DUSP16, DUSP2, DUSP23, DUSP4, DUSP5, DYNLL1, DYNLRB1, DYNLT2B, E2F2, E2F3, EBP, ECT2, EDARADD, EFHD2, EHD4, EIF3A, EIF4E2, ELF4, ELOA, ELOVL5, EMC3, EMC6, EMP3, EOMES, EPSTI1, ERN1, EZH2, EZR, F2R, FABP5, FAM53B, FANCG, FAR2, FAS, FBXO5, FBXO6, FBXW5, FCRL3, FERMT3, FGFBP2, FGL2, FGR, FHIP2A, FLNA, FUT7, FYCO1, GALK1, GALM, GAPDH, GBP1, GBP2, GBP4, GBP5, GDPD5, GGACT, GINS2, GLA, GLB1, GLIPR1, GLIPR2, GLRX3, GLTP, GNA15, GNLY, GPR68, GPRIN3, GSE1, GSTK1, GTF3C6, GUK1, GYG1, GZMA, GZMH, GZMK, H1-2, H2AC18, H2AC20, H2AJ, H3-3A, HACD1, HCST, HELZ2, HERPUD1, HIGD1A, HLA-DMA, HLA-DMB, HLA-DPA1, HLA-DPB1, HLA-DQA1, HLA-DRA, HLA-DRB3, HLA-DRB4, HMGB2, HMGN4, HNRNPLL, HOPX, HPS6, HSPA1A, IDH2, IDS, IFI27L1, IFI27L2, IFI35, IFNG, IL10RA, IL12A, IL12RB1, IL18R1, IL18RAP, IL2RB, IL32, ILK, IQGAP1, IQGAP2, ISG20, ITGA4, ITGAL, ITGAM, ITGB1, ITGB1BP1, ITGB2, ITPRIPL1, ITPRIPL2, JAZF1, JPT1, KATNAL1, KEAP1, KIAA1671, KIF11, KIF1B, KIF5B, KLF11, KLRB1, KLRG1, LAG3, LAIR2, LAMP2, LAMTOR2, LASP1, LCP1, LGALS1, LGALS3, LIME1, LIMS1, LMNA, LMO4, LRR1, LYAR, LYL1, MAD2L2, MAF, MANF, MAP1LC3A, MAP2K3, MAP3K5, MAP3K8, MAP4K1, MAPK1, MARCHF2, MBOAT1, MCOLN2, MCUR1, METRNL, MGAT2, MGST2, MICB, MOB1A, MPC2, MRPL10, MRPL13, MRPL14, MSRB1, MT1E, MXD4, MYBL1, MYH9, MYL6, MYO18A, MYO1F, MYO1G, MYO5A, NAA10, NABP1, NBEAL2, NCALD, NCAPG, NCF4, NDC80, NDRG1, NDUFB10, NEDD8, NETO2, NFE2L3, NFKBIB, NHERF1, NHLRC2, NIBAN1, NINJ2, NIPA1, NKG7, NLRP3, NOD2, NPC1, NUDT5, NUSAP1, OAS1, OASL, OAZ1, OGDH, OPTN, OSM, OSTF1, OTOF, P4HB, PACSIN1, PAM, PAQR4, PARD6A, PARK7, PCBD1, PCK2, PCLAF, PCNA, PDCD1, PDE6D, PEA15, PERP, PFKL, PFN1, PGAM1, PGAM4, PGRMC1, PHACTR2, PHLDA1, PHTF1, PIEZO1, PIN1, PLAAT3, PLEK, PLEKHA2, PLEKHG3, PLK4, PMAIP1, PMVK, POMP, PPM1G, PPP1CA, PPP1R16B, PPP1R18, PPP1R7, PPP2R2B, PPP2R5C, PPP4R1, PRC1, PRDM1, PRDM8, PRDX1, PRDX4, PREX1, PRF1, PRKCD, PRNP, PSMA3, PSMA4, PSMA5, PSMA6, PSMB10, PSMB2, PSMB3, PSMB6, PSMB8, PSMB9, PSMC3, PSME1, PSTPIP1, PTPN22, PTPN4, PTPN7, PTPRCAP, PTTG1, PVRIG, PYCARD, PYHIN1, PYM1, QTMAN, RAB11FIP1, RAB27A, RAB29, RAB35, RAB37, RAB8A, RABGAP1L, RAC2, RACGAP1, RALB, RAP1GAP2, RAP1GDS1, RAP2A, RAPGEF1, RBBP8, RBM18, REEP5, RFTN1, RHOA, RHOC, RHOU, RIPK3, RNF149, RNF181, RNF19A, RNF19B, RNF214, RORA, RPL39L, RPS6KA1, RTL6, RUNX3, RYR1, S100A10, S100A11, S100A4, S100A6, S1PR5, SAMD3, SAMD9, SAMSN1, SAP30, SAT1, SCO2, SDF2, SDF2L1, SEC11C, SEC61B, SEL1L3, SELENOS, SEPTIN11, SF3B4, SGPP2, SH2D1A, SH3BGRL3, SH3GLB1, SIT1, SKA2, SKAP2, SLAMF1, SLAMF6, SLBP, SLC10A3, SLC16A3, SLC2A8, SLC35A2, SLC35B1, SLC35D2, SLC35F2, SLC38A10, SLC3A2, SLC41A3, SLC52A2, SLC61A1, SLC66A3, SLC75A1, SLC7A5, SLC9A9, SLX1A, SMAD3, SMC4, SMS, SNRPB, SNTB2, SNX10, SNX24, SP140, SPATS2L, SPCS3, SPPL2A, SPSB1, SQOR, SRP19, SRPK2, SRXN1, SS18L2, SSBP4, ST8SIA1, STAM, STAT1, STK39, STOM, STX11, STX5, STX8, STXBP2, SYT11, TAGLN2, TANK, TAP1, TARP, TBCB, TBK1, TBXAS1, TENT5C, TESC, TEX264, TGFBI, TGFBR3, TICAM1, TIGIT, TIMP1, TM9SF2, TMCO1, TMED1, TMED5, TMED9, TMEM116, TMEM120A, TMEM205, TMEM9B, TMX4, TNF, TNFRSF1B, TNFRSF4, TNIP1, TOM1, TOP2A, TOR3A, TOX, TP53I13, TP53INP1, TPM4, TPST2, TRADD, TRAPPC1, TRIB1, TRIM11, TRIM26, TRIOBP, TSPAN17, TSPAN5, TSPO, TTL, TUBA1C, TUBB4B, TXN, TXNDC17, TYMS, UBE2A, UBE2C, UBE2L6, USP46, VCL, WASHC3, WEE1, WSB2, YARS1, YIPF1, YIPF3, YPEL1, YWHAH, YWHAQ, ZMPSTE24, ZNF365, ZNF593, ZNF831, ZNHIT1, ZYX

Column: elife-30496-supp1.xls-All_GeneLists-Unnamed_20
Genes (291): ABCG1, ABLIM1, ACP5, ACVR1, ADAM19, ADCY3, ADK, ADSL, AGMAT, ALCAM, ANKRD55, ANO9, AP3M2, AQP3, ATP8B2, AXIN2, BEX2, BEX3, BIRC3, CACNA1I, CAMK4, CARHSP1, CASK, CASP6, CCM2, CCNB2, CCNQ, CCR10, CCR2, CCR4, CCR6, CCR7, CCR9, CD27, CD28, CD69, CD7, CD82, CDC20, CDCA5, CDR2, CDT1, CEACAM1, CENPM, CFAP36, CHN1, CHST7, CLDND1, CLPP, CLYBL, CMTM7, CMTM8, CNTNAP1, CORO1B, COTL1, CRIP2, CTLA4, CTSA, CXCR3, CXCR5, CXCR6, DENND5A, DGCR6, DGCR6L, DGKA, DIP2B, DISC1, DPEP2, DPP4, DUSP16, DUSP4, EEIG1, EEPD1, EHD4, EIF3G, EPHX2, ETFB, EZH2, F5, FABP5, FBLN7, FBXL16, FCMR, FHIT, FLT3LG, FOXO1, FOXP1, FTH1, FXYD5, GAL3ST4, GALM, GALT, GARRE1, GBP2, GCHFR, GINS2, GNA15, GPR183, GRAMD1A, GRAP, GSTK1, GZMK, H1-2, HAPLN3, HDAC7, HINT1, HIVEP2, HKDC1, HNRNPLL, HPCAL1, HPCAL4, ICAM2, ICOS, IFI27L1, IFNAR2, IGBP1, IKBKE, IL11RA, IL23A, IL27RA, IL2RA, IL6R, IMPDH2, INF2, INPP4B, IRS2, ITGA6, JAML, JUNB, KCNIP3, KDSR, KIF11, KLHL22, KLHL3, KLHL6, LAMP3, LCMT1, LDHB, LDLRAP1, LEF1, LEPROTL1, LGALS3, LIMS1, LIMS2, LMNA, LPAR2, LRIG1, LRRN3, LTA, LTB, LY96, LYL1, MAD2L1, MAL, MAN1C1, MAP3K1, MAP4K2, MAPK3, MBOAT1, MCUB, MEGF6, MEOX1, MFGE8, MGST2, MUC1, MX1, MYB, MYC, NBL1, NCF4, NECAP2, NELL2, NETO2, NFE2L3, NFKB1, NFKBIZ, NINJ1, NINJ2, NLRP3, NOSIP, NUSAP1, OCIAD2, PABPC1, PAFAH1B3, PAG1, PAICS, PARP3, PASK, PATJ, PBX4, PCLAF, PDE4B, PHF19, PHGDH, PI16, PIK3IP1, PIM2, PIM3, PKIA, PLD6, PNPLA7, PPP1R3F, PRDX1, PRKCA, PRKCZ, PRORP, RAB3GAP1, RAB43, RASA1, RASGRP3, RASSF2, RCAN3, REM2, RERE, RETREG1, RFNG, RGL4, RGPD1, RGS10, RHBDD2, RNASET2, RNF214, RPA3, SELENON, SELL, SERINC5, SGK1, SGPP2, SGSM2, SH3PXD2A, SIRPG, SLC35D2, SLC40A1, SLC7A6, SLC8B1, SOCS3, SOD2, SORBS3, SOX8, SPINT2, ST8SIA1, STAM, STAMBPL1, STAT1, STAT5A, SUSD3, SYPL1, TACC3, TAGAP, TBC1D4, TCEA3, TCF7, TECR, TESPA1, TIAM1, TIGIT, TIPE1, TMEM63A, TNFRSF10A, TNFRSF25, TNFRSF4, TNFSF10, TNFSF8, TOM1, TOP2A, TRADD, TRAF3IP2, TRAF5, TRAT1, TRIB1, TRIB2, TRMT1, TSHZ2, TSPAN18, TTC32, TTC39C, TTF2, TXK, TYMS, U2AF1L4, UBASH3B, UBE2C, VIPR1, VSIG1, WNT10A, WWP1, ZBTB25, ZNF101, ZNF154, ZSCAN18, ZSWIM1

Column: elife-30496-supp1.xls-All_GeneLists-Unnamed_22
Genes (290): ABCB1, ABHD17C, ABI3, ACSL4, ADAP1, ADGRG1, ADGRG5, ADIPOR2, ADRB2, AGA, AGAP1, AGPAT4, AGTPBP1, AGTRAP, AHNAK, APOBEC3G, ARHGEF3, ARL15, ARL5A, ARRB1, ARSD, ASCL2, ATL1, ATP2B4, ATP5ME, B3GAT1, B4GALT4, B4GALT5, BFSP1, BHLHE40, BMI1, CACNA2D2, CALM1, CALR, CAMK2N1, CARNS1, CCL4, CCL4L2, CCL5, CD226, CD244, CD300A, CD320, CD8A, CDC14B, CEBPA, CEP78, CES1, CHN2, CHST12, CLCF1, CLDND2, CLIC3, CMIP, CMKLR1, CPD, CST3, CST7, CTSC, CTSD, CTSW, CX3CR1, CYRIB, CYTH4, DAB2, DENND3, DHRS7, DNAJB14, DNAJB6, DPY19L1, DRC2, DRC9, DSTN, DUSP14, EEIG2, EFHD2, EIF4G3, ELOVL6, ENPP4, ENPP5, EOMES, EPHX4, ERBB2, F2R, FAABTP, FAR1, FBXO6, FCHO2, FCRL6, FCRLB, FEZ1, FGFBP2, FGL2, FGR, FNDC3B, FOXO3, FRMPD3, GAB3, GALC, GALNT1, GALNT10, GAS7, GFI1, GFOD1, GK5, GNG2, GNLY, GNPTAB, GOLIM4, GPR65, GSAP, GSE1, GZMA, GZMB, GZMH, GZMM, HCST, HEG1, HES6, HLA-DPA1, HOPX, HOXC4, ID2, IFIT2, IFITM2, IGF2R, IRAG2, ITGA5, ITGAL, ITGAM, ITGB1, ITGB2, ITPRIP, ITPRIPL2, JAKMIP2, JAZF1, KAT2B, KIAA1671, KIF19, KIF21A, KLRD1, KLRG1, LAMP1, LATS2, LGR6, LIPA, LITAF, LYN, MAP3K8, MAPK1, MATK, METRNL, MMP23B, MOCS1, MSN, MTPN, MXRA7, MYBL1, NCALD, NFIL3, NKG7, NME8, NMUR1, NOTCH2, NPC1, NPRL2, NPTN, NUAK1, NUP98, OSBPL5, PAFAH2, PAIP2, PALLD, PARP8, PATL2, PDLIM5, PDZD4, PEPD, PHLDB2, PIK3AP1, PLAC8, PLCB1, PLEK, PLEKHA1, PLEKHF1, PLEKHG3, PLOD1, POFUT4, PPP2R2B, PPP2R5C, PRF1, PRKCB, PROK2, PRR5, PRSS23, PSTPIP2, PTBP3, PTCH1, PTGDR, PTGDS, PTPN12, PTPN22, PTPN4, PTPRE, PXYLP1, PYHIN1, RAB11FIP5, RAB27A, RAB29, RAB9A, RAP1B, RAP1GAP2, RAP2A, RASAL3, RASSF1, RCAN1, RDH10, RHBDF2, RHOB, RHOC, RHOQ, RNF115, RNF144A, RRBP1, RUNX3, S1PR5, SAMD3, SAR1A, SBK1, SCAMP4, SEC63, SELENOS, SERPINB6, SETBP1, SLAMF7, SLC15A4, SLC1A7, SLC20A1, SLC25A4, SLC27A3, SLC4A4, SLCO4C1, SNTB1, SNX5, SOCS2, SOX13, SPON2, SRXN1, SSBP3, SSBP4, STARD3NL, STAT4, STK26, STOM, SUSD1, SYT11, SYTL2, SYTL3, TARP, TBC1D31, TENT4B, TENT5A, TESC, TGFBR3, TMEM181, TNFRSF1A, TOX, TPST2, TSEN54, TSHZ3, TSPAN2, TTC16, TTC38, TWSG1, UAP1, UBE2E3, VCL, VPS26A, WDSUB1, WIPI1, XPNPEP2, YES1, YPEL1, YWHAQ, ZBTB44, ZDHHC14, ZEB2, ZNF22, ZNF654, ZNF683
